Paper: PMC9709050
Gene lists read by software from the paper's tables and supplementary files (Rummagene). Names were converted to human gene symbols, whatever the organism studied; row order is not kept.

Column: 41531_2022_Article_432.nxml--Gene
Caption: genes and the other established PD genes, principles of monogenic inheritance will apply (Table **3**)  Established monogenic PD genes (ordered alphabetically and by inheritance)aGBA1bLRRK2SNCAVPS35DJ1PINK1PRKN
Genes (6): PRKN PINK1 SNCA PARK7 VPS35 LRRK2
